Paper: PMC6299935 (part 1 of 2)
Gene lists read by software from the paper's tables and supplementary files (Rummagene). Names were converted to human gene symbols, whatever the organism studied; row order is not kept.

Column: 12859_2018_2486_MOESM1_ESM.xlsx-S3_all_DEGs_Hoxa1KN-1_upregulation_-1_downregulation
Caption: Leveraging many existing R packages (see Fig. **1**)  Tables S1-S16. Table S1. contains list of 220 species covered by current version of iDEP. Table S2. include the 2196 types of gene IDs that can be recognized. Tables S3-S16. are results from the analyses of two example datasets. (XLSX 1970 kb)
Genes (1966): A4GALT, AADAC, ABCA1, ABCA7, ABCB1, ABCB10, ABCC4, ABCC5, ABCC9, ABCG1, ABCG2, ABHD13, ABHD14B, ABLIM1, ACAA2, ACACB, ACAD11, ACAD8, ACER2, ACKR4, ACO1, ACOT4, ACOX2, ACP5, ACSL4, ACSS1, ACTA2, ACTBL2, ACTG2, ACTL6A, ACVR1B, ACVR2B, ACVRL1, ADAM19, ADAMTS19, ADAMTS5, ADAMTS6, ADAMTS7, ADAMTS9, ADAMTSL1, ADAT3, ADCK2, ADCY7, ADGRA3, ADGRE2, ADGRG1, ADGRL3, ADGRL4, ADK, ADM2, ADORA1, ADORA2A, ADRA1B, ADRA1D, AEBP1, AFAP1L2, AFP, AGAP1, AGO2, AGT, AHCY, AHNAK2, AHR, AK4, AKAP5, AKAP6, AKIRIN1, AKNA, AKR1C1, AKR1C2, AKR1C3, ALCAM, ALDH18A1, ALDH1B1, ALDH1L2, ALDH5A1, ALDH8A1, ALDH9A1, ALKAL1, ALPK2, AMDHD1, AMIGO1, AMMECR1, AMN1, AMOT, AMPH, ANGPT1, ANGPT2, ANGPTL4, ANK2, ANKEF1, ANKRA2, ANKRD1, ANKRD10, ANKRD13A, ANKRD13D, ANKRD18B, ANKRD36C, ANLN, ANO1, ANP32B, ANXA1, ANXA10, ANXA3, AOC2, AOX1, APCDD1, APCDD1L, APOBEC3B, AQP1, AREG, ARHGAP11A, ARHGAP18, ARHGAP19, ARHGAP27, ARHGAP28, ARHGAP29, ARHGAP33, ARHGAP6, ARHGDIB, ARHGEF26, ARID3A, ARL2BP, ARL4A, ARL4D, ARL5B, ARMC10, ARMCX1, ARRDC3, ARSJ, ARVCF, ASF1A, ASF1B, ASGR1, ASIC1, ASIC3, ASNS, ASPM, ASPNAT, ASS1, ATAD2, ATAD5, ATCAY, ATF3, ATL3, ATP10A, ATP13A3, ATP2A3, ATP2B4, ATP6V0D2, ATP6V1G1, ATP8A1, ATP8B1, ATP8B4, ATRNL1, AUNIP, AURKA, AURKB, AXL, B3GALT2, BAALC, BACE2, BAIAP3, BAMBI, BARD1, BBC3, BCAT1, BCL2, BCOR, BDH2, BDKRB2, BEND6, BIRC3, BIRC5, BLM, BLTP3A, BMAL2, BMF, BMP2, BMPER, BNC2, BORA, BPGM, BRCA1, BRCA2, BRIP1, BSCL2, BTBD18, BTBD6, BTG1, BTG2, BUB1, BUB1B, C11orf96, C12orf75, C18orf54, C1QL4, C1QTNF2, C1QTNF5, C1orf198, C1orf21, C1orf226, C1orf54, C3orf80, C4orf33, C5, C6orf132, C8orf88, C9orf40, CA12, CABLES1, CABLES2, CACFD1, CACNA1H, CACNA2D4, CACNG7, CACUL1, CALB2, CALCB, CALCRL, CALD1, CALHM5, CALM3, CAMK1G, CAND2, CAP2, CAPG, CAPNS1, CARD11, CASP1, CASP4, CASS4, CAVIN2, CBFA2T2, CBLB, CBLN2, CBR3, CBS, CCBE1, CCDC102B, CCDC110, CCDC146, CCDC15, CCDC150, CCDC34, CCDC61, CCDC68, CCDC80, CCDC81, CCDC85A, CCDC89, CCIN, CCL26, CCL4L2, CCN1, CCN3, CCNA2, CCNB1, CCNB2, CCNF, CCNG2, CCR10, CD1D, CD274, CD37, CD69, CD82, CD83, CDA, CDC20, CDC25A, CDC25C, CDC42BPG, CDC42EP3, CDC45, CDC6, CDC7, CDC73, CDCA2, CDCA3, CDCA5, CDCA7, CDCA7L, CDCA8, CDH4, CDK1, CDK15, CDK16, CDKN1A, CDKN1C, CDKN2B, CDKN2C, CDKN3, CDS2, CDT1, CDV3, CEBPB, CENPA, CENPE, CENPF, CENPH, CENPK, CENPM, CENPN, CENPP, CENPU, CENPV, CENPW, CEP128, CEP55, CEP57L1, CEP85, CFAP44, CHAC1, CHAC2, CHAF1B, CHEK1, CHI3L1, CHMP1B, CHRNA7, CHST2, CHTF18, CHURC1-FNTB, CIAO2A, CILK1, CIP2A, CIT, CITED4, CKAP2, CKAP2L, CKAP5, CKS1B, CKS2, CLCA2, CLCF1, CLCN3, CLCN5, CLCN7, CLDN11, CLDN4, CLEC18A, CLEC2D, CLGN, CLINT1, CLN8, CLSPN, CMKLR2, CMSS1, CMTM3, CNIH3, CNKSR3, CNN1, CNN2, CNN3, CNNM2, CNOT8, CNRIP1, CNTN1, CNTN4, COA7, COG4, COG5, COL15A1, COL18A1, COL3A1, COL4A5, COL4A6, COL5A3, COL8A2, COLEC10, COLEC12, COLGALT2, COPG1, COPZ2, CORO1A, CORO1C, CORO2A, CORO6, CPA4, CPEB4, CREB5, CREBRF, CREG2, CRH, CRIM1, CRLF1, CRYAB, CRYBG1, CSF3, CSGALNACT1, CSGALNACT2, CSNK1E, CSNK1G1, CSPG4, CSRP1, CTDSP1, CTIF, CTNNAL1, CTSS, CTSV, CTTNBP2NL, CUL9, CXADR, CXCL1, CXCL2, CXCL3, CXCL5, CXCL6, CXCL8, CYGB, CYP1A1, CYP1B1, CYP26B1, CYP27A1, CYP2S1, CYP2U1, CYTH2, CYTL1, DACH1, DACT1, DAO, DBF4, DBF4B, DBNL, DCAF15, DCAF4L1, DCBLD1, DCLK2, DCP1A, DCP2, DDAH1, DDIAS, DDR1, DDX10, DDX11, DDX39A, DEF6, DEK, DENND1B, DEPDC1, DEPDC1B, DEPP1, DGKG, DGKI, DHFR, DHRS3, DHRS7, DIAPH3, DIO2, DIXDC1, DKK2, DLGAP5, DLK1, DLL1, DLL4, DMRTA1, DNAI3, DNAJB9, DNM3, DOCK4, DOCK8, DOK5, DOK6, DONSON, DOP1B, DPF3, DPYSL2, DPYSL4, DRAXIN, DRC11L, DSP, DTL, DTX4, DTYMK, DUSP1, DUSP4, DUSP5, DUSP6, DUSP7, DYNC1I1, DYNLT4, DYRK1B, DYRK3, DZIP1L, E2F1, E2F2, E2F8, EBF1, EDNRA, EDNRB, EEPD1, EFHD2, EGF, EGR2, EGR3, EHD1, EHD4, EHF, EIF2AK3, EIF2D, EIF4EBP1, EIF5A2, ELFN1, ELMO1, ELOVL2, EME1, EMILIN2, EML4, EML5, ENAH, ENC1, ENDOD1, ENO1, ENPP1, ENTPD6, EOGT, EPAS1, EPB41, EPB41L3, EPG5, EPHA5, EPHA7, EPHB1, EPHX4, EPRS1, EPS15, EPSTI1, ERCC6L, EREG, ERFE, ERI1, ERLIN1, ERVMER34-1, ESCO2, ESM1, ESPL1, ESPNL, ETS2, ETV1, ETV5, EVA1A, EVI2A, EXO1, EXTL1, EXTL3, EYA4, EZH2, EZR, F2R, F2RL1, F2RL2, FABP4, FAM111B, FAM117B, FAM167A, FAM180A, FAM186B, FAM222A, FAM227A, FAM43A, FAM86B1, FAM89A, FANCA, FANCB, FANCD2, FANCE, FANCG, FANCI, FANK1, FAT2, FAXDC2, FBL, FBXL19, FBXL20, FBXO17, FBXO2, FBXO32, FBXO33, FBXO5, FCGR1A, FCMR, FEN1, FER1L6, FERMT2, FERRY3, FES, FEZ2, FGD4, FGF1, FGF2, FGF5, FGF7, FGL2, FH, FHL2, FHOD3, FICD, FIGNL1, FILIP1L, FIRRM, FLCN, FLNB, FLNC, FLRT3, FLT1, FMN1, FMN2, FMOD, FN3KRP, FOCAD, FOS, FOSB, FOSL2, FOXD4, FOXF1, FOXL2, FOXM1, FOXO4, FOXQ1, FPGT-TNNI3K, FRAT1, FRAT2, FRMD5, FRMD8, FRMPD3, FRRS1, FRY, FRZB, FSBP, FUCA1, FZD2, FZD3, FZD8, G0S2, GAB1, GABARAPL1, GABRA2, GABRA4, GABRA5, GAL, GALNT1, GALNT3, GALNT6, GALNT7, GAP43, GAREM1, GAS1, GAS2L3, GAS6, GATA3, GATA6, GBP1, GBP2, GCHFR, GCLC, GCNT1, GDF15, GDF5, GDI2, GDNF, GDPD1, GEM, GFRA1, GGA3, GGACT, GGH, GGT5, GHR, GINS1, GINS2, GINS3, GINS4, GIPC2, GIPC3, GJA1, GJC1, GK, GLA, GLI1, GLYAT, GMFB, GMFG, GMNN, GNAI1, GNAZ, GNG11, GNG2, GOLGA6L9, GOLGA8A, GOLGA8R, GPAM, GPAT3, GPC4, GPC6, GPCPD1, GPN1, GPR176, GPR39, GPRC5A, GPSM2, GRAMD1B, GRAMD2B, GREB1, GRIA4, GRIK4, GRIN2A, GRK5, GRM4, GRPR, GSTCD, GTF2H3, GTF2I, GTPBP8, GTSE1, GUCY1A2, GUCY1B1, GXYLT2, H2AC25, H2AC6, H2AX, H2BC11, H2BC21, H2BC5, H2BC9, HACD1, HACD2, HACD4, HACE1, HAP1, HAPLN1, HAS2, HASPIN, HAUS5, HAUS7, HAUS8, HBEGF, HDAC9, HDDC2, HDDC3, HECA, HEG1, HELLS, HEPH, HERC6, HES1, HES2, HES4, HES7, HEXA, HEY1, HEYL, HFM1, HHATL, HHEX, HIC1, HIF1AN, HIPK2, HIPK3, HIRIP3, HIVEP3, HJURP, HK2, HMCN1, HMGB2, HMMR, HNMT, HNRNPR, HOXA1, HOXA2, HOXA4, HOXA5, HOXB3, HOXC8, HR, HRCT1, HRH1, HSD11B1, HSD11B1L, HSD17B2, HSD3B1, HSD3B2, HSPA12A, HSPA2, HSPB7, HSPB8, HTR7, HTRA1, HYLS1, ICA1, ICAM1, ICOSLG, ID1, ID4, IDI1, IFI30, IFI44L, IFITM1, IFITM10, IGF2, IGFBP3, IGFBP5, IGSF10, IKZF2, IL11, IL13RA2, IL15RA, IL17RE, IL18R1, IL1A, IL1B, IL1R1, IL1RAP, IL21R, IL24, IL32, IL34, IL36R, IL4R, IL6, INCENP, ING1, INHBA, INHBE, INPP5D, INPP5K, INSC, INSIG1, IPMK, IPO11, IQCK, IQGAP2, IQGAP3, IQUB, IRAG1, IRF1, IRGQ, ITGA11, ITGA2, ITGA6, ITGA8, ITGB1BP2, ITGBL1, ITK, IVD, JADE1, JAM3, JARID2, JAZF1, JDP2, JPH2, JPT1, JPT2, JUNB, JUP, KALRN, KANSL1L, KAT2B, KBTBD8, KCNA3, KCND1, KCND2, KCNE4, KCNF1, KCNH2, KCNH5, KCNH6, KCNJ15, KCNJ6, KCNJ8, KCNK2, KCNN4, KCNQ5, KCNS2, KCNT2, KCTD10, KCTD12, KCTD13, KCTD16, KCTD4, KCTD8, KDM6B, KDM7A, KDR, KDSR, KIAA0513, KIF11, KIF14, KIF15, KIF17, KIF18A, KIF18B, KIF1A, KIF20A, KIF20B, KIF21B, KIF22, KIF23, KIF24, KIF2C, KIF4A, KIF5B, KIFC1, KIRREL3, KITLG, KLF9, KLHL13, KLHL24, KLHL28, KLHL4, KLHL5, KMT5A, KNL1, KNTC1, KPNA1, KPNA2, KRABD5, KRR1, KRT15, KRT19, KRT34, KRT7, KRT80, KRTAP1-5, KRTAP2-3, KRTAP2-4, KYNU, L1CAM, LACC1, LAMA2, LAMB1, LANCL1, LBH, LCTL, LDB3, LDHA, LDLRAD1, LEF1, LGALS9, LIF, LIMA1, LIMCH1, LIMS2, LIN7A, LIN9, LIPH, LLPH, LMCD1, LMNB1, LMNB2, LMNTD1, LMO2, LMO7, LMOD1, LNPK, LNX1, LOC102723996, LOC124900286, LOX, LOXL4, LPAR3, LPAR6, LPCAT3, LRATD1, LRFN1, LRFN5, LRP1B, LRP4, LRRC15, LRRC2, LRRC20, LRRC59, LRRC66, LRRC73, LRRC8C, LSMEM1, LTB4R, LURAP1, LYPD1, LYPD3, LYPD6, MAB21L2, MACIR, MAD2L1, MAFB, MAFF, MAFG, MAFK, MAGIX, MAL2, MALL, MAMDC2, MAMLD1, MAN2A1, MANBA, MANF, MAOA, MAP3K12, MAP3K14, MAP3K7CL, MAP3K8, MAP4K3, MAP7, MARCHF4, MARCKS, MATCAP1, MB21D2, MBNL3, MBOAT1, MBTPS1, MCAM, MCC, MCHR1, MCM10, MCM2, MCM3, MCM5, MCM6, MCOLN1, MCTP1, MCTP2, MCUB, MED12L, MED16, MEDAG, MEF2A, MEIS2, MELK, MEN1, MEST, MET, METTL27, MEX3A, MFAP2, MFHAS1, MGARP, MGAT3, MGAT4A, MGLL, MIDN, MILR1, MKI67, MKRN2, MLLT11, MMD, MME, MMP1, MMP10, MMP11, MMP14, MMP15, MMP16, MMP28, MMP3, MND1, MNS1, MOCOS, MOSMO, MOV10, MOV10L1, MPHOSPH6, MPP1, MPP4, MPP7, MPV17L2, MREG, MRGPRF, MROH6, MROH8, MRPL9, MRPS27, MRPS6, MS4A6A, MS4A8, MSC, MSN, MST1, MT1F, MT1X, MTBP, MTHFD2, MTMR1, MTUS1, MXRA5, MYBL1, MYBL2, MYCT1, MYEOV, MYH10, MYH15, MYH9, MYL9, MYO18A, MYO1D, MYO1F, MYOCD, MYPN, MYRF, MZT1, N4BP2L1, NAALADL2, NAIP, NALF1, NAMPT, NANS, NAPA, NARF, NAV2, NCAM2, NCAPD2, NCAPD3, NCAPG, NCAPG2, NCAPH, NCEH1, NCKAP5, NCKAP5L, NDC1, NDC80, NDE1, NECAB3, NECTIN3, NEFL, NEIL3, NEK10, NEK2, NELFCD, NEO1, NET1, NETO1, NEU1, NEURL1B, NFASC, NFATC2, NFE2L3, NFIA, NFIB, NFIX, NFKBIZ, NGF, NHLRC4, NHSL3, NIBAN1, NIM1K, NIPAL4, NIPSNAP1, NKD1, NKX3-1, NLE1, NLRC3, NLRP10, NNAT, NNMT, NOD1, NOG, NOS1AP, NOSTRIN, NOTCH2, NOTCH2NLA, NOX4, NPAS2, NPAS3, NPC1, NPC2, NPIPB11, NPIPB6, NPPC, NPTX1, NR1I3, NR3C2, NR4A1, NR4A2, NR4A3, NR5A2, NRG1, NRIP1, NRK, NRROS, NRXN3, NSD2, NSG1, NSUN2, NT5C1B, NT5DC3, NT5E, NTF3, NTN1, NTNG1, NTNG2, NUDT14, NUF2, NUSAP1, OAS3, OCEL1, ODAD2, OGFRL1, OIP5, OLFM2, OLR1, OR1J2, OR1J4, OR51E2, ORAI3, ORC1, OSBPL8, OSMR, OSR1, OSR2, OTUD6B, OTULINL, OVCH1, OXTR, PABIR2, PABPC4L, PACC1, PACSIN2, PACSIN3, PAG1, PAK1, PAK3, PALM3, PAMR1, PANK3, PANK4, PAPPA, PAPPA2, PAQR5, PARD6B, PARD6G, PARM1, PARP1, PARP16, PARP9, PARPBP, PARVB, PASK, PBK, PBX4, PBXIP1, PCDH19, PCDH7, PCDHA6, PCDHA7, PCDHB10, PCDHB11, PCDHB12, PCDHB14, PCDHB15, PCDHB16, PCDHB2, PCDHB3, PCDHB5, PCDHB7, PCDHB8, PCDHB9, PCDHGB1, PCDHGB2, PCK2, PCLAF, PCMTD1, PCOLCE2, PCYOX1L, PDCD1LG2, PDE1A, PDE3A, PDE4DIP, PDGFB, PDGFD, PDGFRB, PDK4, PDLIM5, PDSS1, PDZD2, PEAR1, PEDS1-UBE2V1, PELI1, PEX11A, PEX12, PFAS, PFKFB3, PGF, PGM2L1, PGM5, PHETA1, PHF19, PHGDH, PHLDA1, PHLDB2, PHLDB3, PIDD1, PIEZO2, PIF1, PIK3C2B, PIM1, PIMREG, PITPNC1, PITPNM1, PITRM1, PITX2, PKD1L1, PKDCC, PKIG, PKMYT1, PKN2, PKP2, PKP3, PKP4, PLA2G4A, PLAT, PLAU, PLCE1, PLCG2, PLEKHA2, PLEKHA5, PLEKHA6, PLEKHG1, PLEKHG4, PLEKHH2, PLK1, PLK2, PLK4, PLN, PLPP3, PLPPR3, PLPPR4, PLS3, PLSCR1, PLSCR4, PLXNB1, PMEL, PMEPA1, PNMA6F, PNPLA1, PNRC2, POC1A, POGLUT3, POLA1, POLA2, POLB, POLD1, POLE2, POLQ, POP4, POSTN, POT1, POTEI, PPAN-P2RY11, PPFIA4, PPM1J, PPM1L, PPM1M, PPP1R3C, PPP2R3A, PRC1, PRDM1, PRDM6, PRDM8, PRELID2, PRELID3A, PRELID3B, PREPL, PRG4, PRICKLE1, PRIM1, PRIM2, PRKAR2B, PRKG1, PRKX, PRLR, PROS1, PROX1, PRPF40B, PRPS1, PRR11, PRR16, PRRG1, PRRT1, PRRX2, PRSS22, PRSS35, PRUNE2, PRXL2A, PRXL2B, PSAT1, PSD3, PSG6, PSG7, PSIP1, PSKH1, PSMC3IP, PSPH, PSRC1, PTBP3, PTCH2, PTCHD4, PTGDR2, PTGER2, PTGFR, PTGFRN, PTGIS, PTGS1, PTGS2, PTHLH, PTK2, PTK2B, PTN, PTP4A1, PTPRB, PTPRE, PTPRH, PTPRK, PTPRQ, PTTG1, PTX3, PURG, PUS7L, PWWP3B, PXN, PXYLP1, PYCR1, PYGL, PYROXD2, QSOX2, RAB27B, RAB31, RAB38, RAB3D, RAB43, RAB6B, RABL3, RACGAP1, RAD18, RAD51, RAD51AP1, RAD54B, RAD54L, RAPGEF3, RAPGEF4, RAPH1, RASA2, RASAL1, RASGRF2, RASGRP3, RASL11B, RASSF4, RB1CC1, RBL1, RCAN2, RDH5, RECK, RECQL4, RELA, RELL1, RELN, RENBP, RESF1, RET, REXO5, RFC3, RFC4, RFFL, RFTN2, RFWD3, RFX2, RGL1, RGL4, RGMB, RGPD1, RGS11, RGS16, RGS17, RGS18, RGS2, RGS5, RHBDD2, RHOT1, RHPN2, RICTOR, RILPL2, RIPK2, RIPOR3, RMI1, RMI2, RMND5A, RNASEH2A, RND3, RNF10, RNF112, RNF122, RNF144B, RNF152, RNF24, ROBO4, ROR1, RORA, RPGR, RPL39L, RPS6KB2, RRAGB, RRAGD, RRAS2, RRM2, RTL3, RTN3, RUMY2, RUMY3, RUMY4, RUNX2, RUNX3, S100A10, S1PR5, SACK1D, SACK1H, SALL1, SALL2, SAMD10, SAMD14, SAPCD2, SARDH, SAT1, SCG2, SCLT1, SCML2, SCN9A, SDC1, SDC2, SDC4, SEC16B, SECISBP2, SECTM1, SEH1L, SELENBP1, SELPLG, SEMA3A, SEMA3C, SEMA3F, SEMA4C, SEMA6C, SEMA6D, SEMA7A, SENP1, SEPTIN10, SEPTIN14, SERINC5, SERPINB7, SERPINE1, SERPINE2, SESN3, SESTD1, SFMBT1, SFXN2, SGMS2, SGO1, SGO2, SH2D4A, SH3D19, SH3RF1, SH3RF2, SH3TC2, SHC2, SHC3, SHCBP1, SHISA2, SHMT1, SHROOM2, SHROOM4, SIK1, SIPA1L2, SIX1, SKA1, SKA2, SKA3, SKP2, SLC10A3, SLC12A7, SLC12A8, SLC16A12, SLC16A14, SLC16A6, SLC17A7, SLC17A9, SLC19A2, SLC1A4, SLC20A2, SLC22A4, SLC25A12, SLC25A15, SLC25A29, SLC25A4, SLC26A11, SLC26A6, SLC27A6, SLC28A3, SLC2A13, SLC2A14, SLC2A3, SLC35B4, SLC35D2, SLC35F3, SLC37A1, SLC37A4, SLC38A5, SLC41A2, SLC44A4, SLC46A1, SLC4A11, SLC4A7, SLC4A8, SLC51B, SLC5A3, SLC60A1, SLC6A15, SLC6A16, SLC7A1, SLC7A11, SLC7A14, SLC7A5, SLC7A8, SLC9A3, SLC9A7, SLC9B2, SLCO4A1, SLFN11, SLFN12L, SLFN13, SLIT2, SLIT3, SLITRK6, SLX1B, SMAD7, SMAGP, SMC2, SMC4, SMOX, SMPD4, SNAI1, SNAP25, SNCB, SNX24, SNX9, SOCS1, SOX4, SPAG5, SPC24, SPC25, SPEG, SPINT1, SPNS1, SPOCD1, SPOCK3, SPP1, SPRY1, SPRY2, SPRY4, SRM, SRP72, SS18L1, SSR3, SSX2IP, ST6GAL2, ST6GALNAC5, STARD5, STARD8, STAT5A, STC1, STEAP1B, STIL, STK38L, STK40, STOM, STPG1, STX3, STXBP6, STYK1, SUB1, SULF1, SULF2, SUMF2, SUSD2, SUSD6, SUV39H1, SVIL, SWT1, SYBU, SYNC, SYNE2, SYNE3, SYNM, SYNPO, SYNPO2, SYT12, SYT14, SYTL2, SYTL5, TACC3, TACR1, TAFA3, TAGLN, TAGLN2, TAMALIN, TBC1D16, TBC1D28, TBC1D3C, TBC1D8, TBCEL, TBX2, TBXAS1, TCEA3, TCEAL8, TCF21, TCIM, TCP11L1, TEAD4, TEDC1, TEK, TENM1, TENT5B, TENT5C, TESK2, TESMIN, TEX2, TFAP2C, TFPI, TFPI2, TG, TGFB3, TGFBR3, TGIF1, TGIF2-RAB5IF, TGM2, THAP12, THOC3, THSD4, THSD7A, TICRR, TIFA, TIGD7, TIMELESS, TJP2, TK1, TLR3, TM6SF1, TMBIM1, TMCC2, TMEM106A, TMEM106C, TMEM117, TMEM119, TMEM132B, TMEM14A, TMEM156, TMEM158, TMEM164, TMEM165, TMEM181, TMEM204, TMEM255B, TMEM26, TMEM265, TMEM35A, TMEM51, TMEM64, TMEM71, TMEM86A, TMEM88, TMOD1, TMPO, TMPPE, TMSB4X, TMT1A, TMT1B, TMTC2, TNFAIP6, TNFRSF10A, TNFRSF10C, TNFRSF11B, TNFRSF21, TNFRSF25, TNFSF13B, TNFSF15, TNFSF18, TNFSF4, TNFSF9, TNIK, TNK1, TNS1, TOM1L1, TOMM6, TOP2A, TOR1B, TOX, TP53INP1, TP53INP2, TPBG, TPD52L1, TPM1, TPX2, TRAF1, TRAF4, TRAF5, TRAIP, TRAM2, TREH, TRIAP1, TRIB1, TRIB3, TRIM14, TRIM15, TRIM25, TRIM34, TRIM44, TRIM47, TRIM55, TRIM59, TRIM6, TRIOBP, TRIP13, TROAP, TRPA1, TRPC5, TRPV1, TSC22D4, TSEN15, TSHZ2, TSLIG3B, TSNARE1, TSPAN11, TSPAN12, TSPAN18, TSPAN19, TSPAN6, TSSK2, TTC7B, TTF2, TTK, TTLL11, TTYH2, TUB, TUBA1B, TUBA1C, TUBA4A, TUBB, TUBB2A, TUBB2B, TUBB4B, TUBB6, TUBG1, TYMS, TYRO3, TYRP1, UAP1, UBA5, UBE2C, UBE2D1, UBE2T, UBR7, UCP2, UGCG, UHRF1, UNC13A, UNC5B, UNC5C, USHBP1, USP1, USP13, USP18, USP28, USP37, USP44, USP46, UTP25, VANGL1, VARS1, VARS2, VASH2, VASN, VCAM1, VCAN, VCF1, VDR, VEPH1, VGF, VGLL3, VHL, VLDLR, VN1R1, VPS29, VPS54, VSIG10L, VSIR, VSTM2L, VWA5A, VWCE, WASHC3, WDHD1, WDR1, WDR35, WDR62, WDR76, WHRN, WLS, WNK1, WNK2, WNT16, WNT2, WNT7B, WSB2, WWC1, XBP1, XDH, XKRX, XPO1, XPO7, XRCC2, XYLT1, YPEL1, YWHAH, YWHAZ, ZBED3, ZBTB34, ZBTB4, ZC2HC1A, ZC3H12A, ZCCHC12, ZCCHC14, ZDHHC1, ZDHHC2, ZDHHC7, ZFHX4, ZFTA, ZGRF1, ZMAT4, ZNF10, ZNF124, ZNF195, ZNF219, ZNF260, ZNF267, ZNF33A, ZNF367, ZNF385D, ZNF423, ZNF454, ZNF503, ZNF563, ZNF575, ZNF610, ZNF614, ZNF669, ZNF677, ZNF695, ZNF697, ZNF708, ZNF710, ZNF737, ZNF74, ZNF792, ZNF836, ZNF844, ZNF892, ZSCAN2, ZSCAN31, ZSWIM4, ZSWIM5, ZWINT, ZYG11A, ZYX
